Gene lists read by software from the paper's tables and supplementary files (Rummagene). Names were converted to human gene symbols, whatever the organism studied; row order is not kept.

Genes (56): IKZF3, GSDMB, LAMC1, GPBAR1, MZF1, TNNC1, MED1, UTP11, ITCH, PGAP3, PIGU, GTF2A2, GAL3ST4, CDKN1A, PDGFB, B9D2, MMP11, TRIM4, RPL28, STIMATE, STAB1, TNF, AAMP, CHMP2A, ARPC5, CLDN4, LTA, ASAH2B, METTL27, NAA25, MAPKAPK5, ABHD12B, PHETA1, QTGAL, TMEM116, MIMS1, MPRIP, ZFP57, CCM2, RGL1, EEF1A2, ACTR1B, BMP2, TET2, MYO9A, SMAD6, CCDC97, PTPN11, UBE2M, TLR9, SCP2, BICC1, ABHD11, YIF1A, ECHDC2, ZNF446
Column: 12885_2024_12466_MOESM1_ESM.docx-4-Gene; 12885_2024_12466_MOESM1_ESM.docx-4-SYMBOL

Paper: PMC11165834
